Gene lists read by software from the paper's tables and supplementary files (Rummagene). Names were converted to human gene symbols, whatever the organism studied; row order is not kept.

Genes (9): AOPEP, COXFA4L3, DDR1, DDX5, EIF4A2, ELOVL1, FXYD3, HOXD1, VMP1
Column: izaf029_suppl_supplementary_tables.xlsx-Supp_Table_9-miRNA-mRNA_pairs-Unnamed_1; izaf029_suppl_supplementary_tables.xlsx-Supp_Table_9-miRNA-mRNA_pairs-Unnamed_2

Paper: PMC12235131
